Gene lists read by software from the paper's tables and supplementary files (Rummagene). Names were converted to human gene symbols, whatever the organism studied; row order is not kept.

Genes (539): ABI1, ABLIM1, ABLIM2, ACSS2, ADCY5, AGFG1, AGMO, AJUBA, AKIRIN2, AMER1, AMPH, ANKLE2, ANLN, AP3D1, APOL2, APPL1, ARFGAP1, ARHGAP18, ARHGAP45, ARHGEF11, ARHGEF35, ARMCX3, ARSB, ATF6, ATG16L1, ATG4B, ATG4C, ATG9A, ATP2B1, ATRX, ATXN3, AZI2, BAG4, BAIAP2L1, BBC3, BCL11B, BICC1, BIRC7, BLZF1, BRD9, BRME1, BRSK1, BUB1B, C2CD2L, C2CD4C, C6orf47, C7orf25, CALCOCO1, CARS2, CASKIN2, CASP3, CBFA2T2, CBX6, CC2D1B, CC2D2A, CCDC6, CCDC71L, CD3D, CDC23, CDC25A, CDC25C, CDC37, CDC42EP1, CDCA2, CDK16, CDK5RAP2, CDR2, CDV3, CENPC, CENPV, CEP131, CFDP1, CFTR, CHAF1A, CHCHD6, CHEK1, CHEK2, CLASP1, CLDN11, CLEC16A, CLNS1A, CNOT2, CNTROB, COPG1, COQ9, CRTC2, CRTC3, CSDC2, CTDSPL2, CTNND1, CTR9, CTTN, CTTNBP2NL, CUEDC1, CUL7, CYB5B, CYBA, DAB2, DAG1, DAXX, DCAF1, DCLK1, DDX17, DHX38, DLGAP4, DLGAP5, DLX2, DMTF1, DMTN, DNMT3B, DRG1, DSC2, DUS3L, DYRK3, EEIG2, EEPD1, EHBP1, EIF4B, EIF4EBP2, EIF4G1, EMD, EMSY, ENTR1, ENTREP3, EP400, EPS15L1, ERBB2, ERC2, ERCC3, ESS2, ETS1, ETV6, EVL, F11R, FAF1, FAM110B, FAM117B, FAM219A, FAM53C, FAM89B, FCER1G, FERMT1, FHDC1, FIGN, FLNB, FNBP1, FNIP1, FOLH1, FOS, FOSL1, FOXJ2, FOXJ3, FOXK1, FOXO1, FOXO4, FRMD6, FRS2, FUNDC1, FZR1, GAB2, GATAD2B, GBF1, GGA3, GIGYF2, GJA1, GLI2, GLIS3, GMEB1, GNG2, GOLGA5, GOLGA8R, GORASP2, GPAM, GPATCH11, GPATCH4, GPHN, GPR143, GRB10, GRM5, GTF2F1, GTF3C4, GTPBP4, GTSE1, H1-2, HAUS6, HCN2, HDAC7, HGS, HJURP, HMGN5, HNRNPC, HNRNPL, HNRNPLL, HNRNPM, HNRNPUL1, HOXA1, HOXC10, HSPB8, HYCC1, IFITM2, IGF2R, INCENP, INO80B, INTS6, IPO7, IRF2, IRF2BP1, IRS2, ITGB2, ITGB3, ITPRID2, JUN, KAT14, KAZN, KCNH2, KCTD18, KIAA0586, KIAA1210, KLC1, KLC3, KMT2A, KNOP1, KRT18, LAT, LAT2, LATS1, LCP2, LEMD3, LIMA1, LINS1, LMNA, LPIN2, LRP2, LRP5, LSR, LZTS2, M6PR, MAGED2, MAGEE1, MAP2, MAP2K1, MAP3K2, MAP3K3, MAP6, MAP7D1, MAPK13, MAPKAPK2, MAPKAPK3, MAST1, MAST2, MAVS, MCMBP, MDM2, MECP2, MEF2A, MEF2C, MEF2D, MEPCE, MFSD8, MGRN1, MIA2, MLANA, MLF2, MLLT1, MLX, MOB1A, MOB1B, MRPL49, MTA1, MTDH, MTHFR, MTMR2, MTMR7, MTREX, MYBL2, MYBPC1, MYC, MYCN, MYCT1, NAB1, NAP1L4, NBDY, NBN, NCOA4, NCOR1, NECTIN2, NES, NET1, NFATC2, NFATC4, NFIC, NFXL1, NIBAN1, NIPBL, NOL4L, NPM1, NPM2, NR3C1, NR4A1, NRDE2, NRK, NSFL1C, NUCB1, NUFIP2, NUMB, NYAP2, OPTN, OSBPL7, OTUD5, PAG1, PALMD, PATZ1, PCBP1, PCIF1, PCNT, PDCD6IP, PDE3A, PDLIM1, PEAK1, PEX14, PEX16, PGCKA1, PHACTR4, PHC2, PHETA1, PHKB, PI4K2A, PIAS1, PIAS2, PIF1, PIM3, PIP4P2, PIP5K1C, PKN1, PLEKHG3, PLEKHH2, PLEKHH3, PLEKHO1, PLIN1, PNO1, POLDIP3, POM121, PPFIA1, PPIP5K1, PPM1G, PPP1R13L, PPP1R16A, PPP1R8, PPP2R5D, PRDM10, PRDM8, PRKCE, PRKCH, PRP4K, PRPH, PRRG4, PSD3, PTPN12, PTPN18, PUF60, PUM1, RAB3IL1, RAB3IP, RABEP1, RACGAP1, RAD18, RALGAPB, RANBP2, RANBP3, RANBP9, RARG, RBAK, RBL2, RBM14, RBM17, RBM7, RBSN, RCSD1, RD3, RELCH, RELT, REPS2, RESF1, RFX5, RGPD5, RGPD8, RHBDD1, RILP, RIMOC1, RIN1, RNASEH1, RNF11, RNF38, RPA1, RPL21, RPS6KA1, RRAD, RTN3, RUNX2, RUNX3, RUSC1, SACK1H, SARAF, SART1, SCAP, SEC62, SEPTIN9, SERBP1, SF3A1, SF3B1, SF3B2, SH3PXD2B, SHC1, SHISA2, SIN3A, SLAIN2, SLC14A1, SLC20A1, SLC25A32, SLC2A10, SLC35F1, SLC38A9, SLC4A4, SLC6A8, SLC9A8, SLITRK4, SMAD3, SMARCA5, SNTA1, SNX16, SNX30, SNX9, SOS1, SOX5, SP6, SPDEF, SPEN, SPG11, SPHK2, SPIN3, SQSTM1, SRC, SRF, SRPRA, SSRP1, STAT1, STAU2, STBD1, STK17A, STK4, STMN1, STON2, STRIP2, STX5, SUPT6H, SYVN1, TAF7, TAL1, TALDO1, TBC1D10B, TBC1D4, TBK1, TBX2, TC2N, TESK1, TEX2, TGFB1I1, THRAP3, TICAM1, TINF2, TLE3, TLK2, TMCC1, TMEM230, TMEM41B, TMEM51, TMEM94, TMPO, TNFAIP3, TNIK, TNS3, TOM1, TOM1L1, TOR4A, TP53, TP73, TPD52L2, TRAK2, TREML1, TRERF1, TREX1, TRIM28, TRMT1, TRPS1, TSC2, TSC22D4, TSPYL2, TTYH3, UBE2L6, UBL7, UBQLN2, UBR5, UBXN7, UIMC1, URB1, USP14, UVRAG, VIM, VPS53, VPS54, VWA5B2, WAC, WASF2, WDFY3, WDR24, WDR37, WDR44, WDR48, WIPF1, WIPF2, WTAP, WWP2, YTHDF1, YY1, ZBTB43, ZBTB7B, ZC3H11A, ZC3H14, ZC3HAV1L, ZFAND3, ZFP36L2, ZFP91, ZKSCAN1, ZMAT3, ZMYND8, ZNF324B, ZNF497, ZNF536, ZRANB2
Column: MSB-19-e11164-s014.xlsx-Selection_results_by_peptide-GeneName
Caption: consensus motifs. For a stringent analysis, we here focus on medium/high‐confidence peptide ligands (Dataset **EV5**)  Dataset EV5  Click here for additional data file

Genes (537): ABI1, ABLIM1, ABLIM2, ACSS2, ADCY5, AGFG1, AGMO, AJUBA, AKIRIN2, AMER1, AMPH, ANKLE2, ANLN, AP3D1, APOL2, APPL1, ARFGAP1, ARHGAP18, ARHGAP45, ARHGEF11, ARHGEF35, ARMCX3, ARSB, ATF6, ATG16L1, ATG4B, ATG4C, ATG9A, ATP2B1, ATRX, ATXN3, AZI2, BAG4, BAIAP2L1, BBC3, BCL11B, BICC1, BIRC7, BLZF1, BRD9, BRME1, BRSK1, BUB1B, C2CD2L, C2CD4C, C6orf47, C7orf25, CALCOCO1, CARS2, CASKIN2, CASP3, CBFA2T2, CBX6, CC2D1B, CC2D2A, CCDC6, CCDC71L, CD3D, CDC23, CDC25A, CDC25C, CDC37, CDC42EP1, CDCA2, CDK16, CDK5RAP2, CDR2, CDV3, CENPC, CENPV, CEP131, CFDP1, CFTR, CHAF1A, CHCHD6, CHEK1, CHEK2, CLASP1, CLDN11, CLEC16A, CLNS1A, CNOT2, CNTROB, COPG1, COQ9, CRTC2, CRTC3, CSDC2, CTDSPL2, CTNND1, CTR9, CTTN, CTTNBP2NL, CUEDC1, CUL7, CYB5B, CYBA, DAB2, DAG1, DAXX, DCAF1, DCLK1, DDX17, DHX38, DLGAP4, DLGAP5, DLX2, DMTF1, DMTN, DNMT3B, DRG1, DSC2, DUS3L, DYRK3, EEIG2, EEPD1, EHBP1, EIF4B, EIF4EBP2, EIF4G1, EMD, EMSY, ENTR1, ENTREP3, EP400, EPS15L1, ERBB2, ERC2, ERCC3, ESS2, ETS1, ETV6, EVL, F11R, FAF1, FAM110B, FAM117B, FAM219A, FAM53C, FAM89B, FCER1G, FERMT1, FHDC1, FIGN, FLNB, FNBP1, FNIP1, FOLH1, FOS, FOSL1, FOXJ2, FOXJ3, FOXK1, FOXO1, FOXO4, FRMD6, FRS2, FUNDC1, FZR1, GAB2, GATAD2B, GBF1, GGA3, GIGYF2, GJA1, GLI2, GLIS3, GMEB1, GNG2, GOLGA5, GOLGA8R, GORASP2, GPAM, GPATCH11, GPATCH4, GPHN, GPR143, GRB10, GRM5, GTF2F1, GTF3C4, GTPBP4, GTSE1, H1-2, HAUS6, HCN2, HDAC7, HGS, HJURP, HMGN5, HNRNPC, HNRNPL, HNRNPLL, HNRNPM, HNRNPUL1, HOXA1, HOXC10, HSPB8, HYCC1, IFITM2, IGF2R, INCENP, INO80B, INTS6, IPO7, IRF2, IRF2BP1, IRS2, ITGB2, ITGB3, ITPRID2, JUN, KAT14, KAZN, KCNH2, KCTD18, KIAA0586, KIAA1210, KLC1, KLC3, KMT2A, KNOP1, KRT18, LAT, LAT2, LATS1, LCP2, LEMD3, LIMA1, LINS1, LMNA, LPIN2, LRP2, LRP5, LSR, LZTS2, M6PR, MAGED2, MAGEE1, MAP2, MAP2K1, MAP3K2, MAP3K3, MAP6, MAP7D1, MAPK13, MAPKAPK2, MAPKAPK3, MAST1, MAST2, MAVS, MCMBP, MDM2, MECP2, MEF2A, MEF2C, MEF2D, MEPCE, MFSD8, MGRN1, MIA2, MLANA, MLF2, MLLT1, MLX, MOB1B, MRPL49, MTA1, MTDH, MTHFR, MTMR2, MTMR7, MTREX, MYBL2, MYBPC1, MYC, MYCN, MYCT1, NAB1, NAP1L4, NBDY, NBN, NCOA4, NCOR1, NECTIN2, NES, NET1, NFATC2, NFATC4, NFIC, NFXL1, NIBAN1, NIPBL, NOL4L, NPM1, NPM2, NR3C1, NR4A1, NRDE2, NRK, NSFL1C, NUCB1, NUFIP2, NUMB, NYAP2, OPTN, OSBPL7, OTUD5, PAG1, PALMD, PATZ1, PCBP1, PCIF1, PCNT, PDCD6IP, PDE3A, PDLIM1, PEAK1, PEX14, PEX16, PGCKA1, PHACTR4, PHC2, PHETA1, PHKB, PI4K2A, PIAS1, PIAS2, PIF1, PIM3, PIP4P2, PIP5K1C, PKN1, PLEKHG3, PLEKHH2, PLEKHH3, PLEKHO1, PLIN1, PNO1, POLDIP3, POM121, PPFIA1, PPIP5K1, PPM1G, PPP1R13L, PPP1R16A, PPP1R8, PPP2R5D, PRDM10, PRDM8, PRKCE, PRKCH, PRP4K, PRPH, PRRG4, PSD3, PTPN12, PTPN18, PUF60, PUM1, RAB3IL1, RAB3IP, RABEP1, RACGAP1, RAD18, RALGAPB, RANBP2, RANBP3, RANBP9, RARG, RBAK, RBL2, RBM14, RBM17, RBM7, RBSN, RCSD1, RD3, RELCH, RELT, REPS2, RESF1, RFX5, RGPD5, RHBDD1, RILP, RIMOC1, RIN1, RNASEH1, RNF11, RNF38, RPA1, RPL21, RPS6KA1, RRAD, RTN3, RUNX2, RUNX3, RUSC1, SACK1H, SARAF, SART1, SCAP, SEC62, SEPTIN9, SERBP1, SF3A1, SF3B1, SF3B2, SH3PXD2B, SHC1, SHISA2, SIN3A, SLAIN2, SLC14A1, SLC20A1, SLC25A32, SLC2A10, SLC35F1, SLC38A9, SLC4A4, SLC6A8, SLC9A8, SLITRK4, SMAD3, SMARCA5, SNTA1, SNX16, SNX30, SNX9, SOS1, SOX5, SP6, SPDEF, SPEN, SPG11, SPHK2, SPIN3, SQSTM1, SRC, SRF, SRPRA, SSRP1, STAT1, STAU2, STBD1, STK17A, STK4, STMN1, STON2, STRIP2, STX5, SUPT6H, SYVN1, TAF7, TAL1, TALDO1, TBC1D10B, TBC1D4, TBK1, TBX2, TC2N, TESK1, TEX2, TGFB1I1, THRAP3, TICAM1, TINF2, TLE3, TLK2, TMCC1, TMEM230, TMEM41B, TMEM51, TMEM94, TMPO, TNFAIP3, TNIK, TNS3, TOM1, TOM1L1, TOR4A, TP53, TP73, TPD52L2, TRAK2, TREML1, TRERF1, TREX1, TRIM28, TRMT1, TRPS1, TSC2, TSC22D4, TSPYL2, TTYH3, UBE2L6, UBL7, UBQLN2, UBR5, UBXN7, UIMC1, URB1, USP14, UVRAG, VIM, VPS53, VPS54, VWA5B2, WAC, WASF2, WDFY3, WDR24, WDR37, WDR44, WDR48, WIPF1, WIPF2, WTAP, WWP2, YTHDF1, YY1, ZBTB43, ZBTB7B, ZC3H11A, ZC3H14, ZC3HAV1L, ZFAND3, ZFP36L2, ZFP91, ZKSCAN1, ZMAT3, ZMYND8, ZNF324B, ZNF497, ZNF536, ZRANB2
Column: MSB-19-e11164-s013.xlsx-A_Selection_results_by_phosphos-gene_name
Caption: by screening against the HD2 library or reported in HuRi and BioPlex databases (Dataset **EV6**)  Dataset EV6  Click here for additional data file

Genes (5): CDC14A, DUSP26, PPM1D, PPP5C, PTPN11
Column: MSB-19-e11164-s013.xlsx-A_Selection_results_by_phosphos-phosphatases
Caption: by screening against the HD2 library or reported in HuRi and BioPlex databases (Dataset **EV6**)  Dataset EV6  Click here for additional data file

Genes (534): ABI1, ABLIM1, ABLIM2, ACSS2, ADCY5, AGFG1, AGMO, AJUBA, AKIRIN2, AMER1, AMPH, ANKLE2, ANLN, AP3D1, APOL2, APPL1, ARFGAP1, ARHGAP18, ARHGAP45, ARHGEF11, ARHGEF35, ARMCX3, ARSB, ATF6, ATG16L1, ATG4B, ATG4C, ATG9A, ATP2B1, ATRX, ATXN3, AZI2, BAG4, BAIAP2L1, BBC3, BCL11B, BICC1, BIRC7, BLZF1, BRD9, BRME1, BRSK1, BUB1B, C2CD2L, C2CD4C, C6orf47, C7orf25, CALCOCO1, CARS2, CASKIN2, CASP3, CBFA2T2, CBX6, CC2D1B, CC2D2A, CCDC6, CCDC71L, CD3D, CDC23, CDC25A, CDC25C, CDC37, CDC42EP1, CDCA2, CDK16, CDK5RAP2, CDR2, CDV3, CENPC, CENPV, CEP131, CFDP1, CFTR, CHAF1A, CHCHD6, CHEK1, CHEK2, CLASP1, CLDN11, CLEC16A, CLNS1A, CNOT2, CNTROB, COPG1, COQ9, CRTC2, CRTC3, CSDC2, CTDSPL2, CTNND1, CTR9, CTTN, CTTNBP2NL, CUEDC1, CUL7, CYB5B, CYBA, DAB2, DAG1, DAXX, DCAF1, DCLK1, DDX17, DHX38, DLGAP4, DLGAP5, DLX2, DMTF1, DMTN, DNMT3B, DRG1, DSC2, DUS3L, DYRK3, EEIG2, EEPD1, EHBP1, EIF4B, EIF4EBP2, EIF4G1, EMD, EMSY, ENTR1, ENTREP3, EPS15L1, ERBB2, ERC2, ERCC3, ESS2, ETS1, ETV6, EVL, F11R, FAF1, FAM110B, FAM117B, FAM219A, FAM53C, FAM89B, FCER1G, FERMT1, FHDC1, FIGN, FLNB, FNBP1, FNIP1, FOLH1, FOS, FOSL1, FOXJ2, FOXJ3, FOXK1, FOXO1, FOXO4, FRMD6, FRS2, FUNDC1, FZR1, GAB2, GATAD2B, GBF1, GGA3, GIGYF2, GJA1, GLI2, GLIS3, GMEB1, GNG2, GOLGA5, GOLGA8R, GORASP2, GPAM, GPATCH11, GPATCH4, GPHN, GPR143, GRB10, GRM5, GTF2F1, GTF3C4, GTPBP4, GTSE1, H1-2, HAUS6, HCN2, HDAC7, HGS, HJURP, HMGN5, HNRNPC, HNRNPL, HNRNPLL, HNRNPM, HNRNPUL1, HOXA1, HOXC10, HSPB8, HYCC1, IGF2R, INCENP, INO80B, INTS6L, IPO7, IRF2, IRF2BP1, IRS2, ITGB2, ITGB3, ITPRID2, JUN, KAT14, KAZN, KCNH2, KCTD18, KIAA0586, KIAA1210, KLC1, KLC3, KMT2A, KNOP1, KRT18, LAT, LAT2, LATS1, LCP2, LEMD3, LIMA1, LINS1, LMNA, LPIN2, LRP2, LRP5, LSR, LZTS2, M6PR, MAGED2, MAGEE1, MAP2, MAP2K1, MAP3K2, MAP3K3, MAP6, MAP7D1, MAPK13, MAPKAPK2, MAST2, MAST4, MAVS, MCMBP, MDM2, MECP2, MEF2A, MEF2C, MEF2D, MEPCE, MFSD8, MGRN1, MIA2, MLANA, MLF2, MLLT1, MLX, MOB1B, MRPL49, MTA1, MTDH, MTHFR, MTMR2, MTMR7, MTREX, MYBL2, MYBPC1, MYC, MYCN, MYCT1, NAB1, NAP1L4, NBDY, NBN, NCOA4, NCOR1, NECTIN2, NES, NET1, NFATC2, NFATC4, NFIC, NFXL1, NIBAN1, NIPBL, NOL4L, NPM1, NPM2, NR3C1, NR4A1, NRDE2, NRK, NSFL1C, NUCB1, NUFIP2, NUMB, NYAP2, OPTN, OSBPL7, OTUD5, PAG1, PALMD, PATZ1, PCBP1, PCIF1, PCNT, PDCD6IP, PDE3A, PDLIM1, PEAK1, PEX14, PEX16, PGCKA1, PHACTR4, PHC2, PHETA1, PHKB, PI4K2A, PIAS1, PIAS2, PIF1, PIM3, PIP4P2, PIP5K1C, PKN1, PLEKHG3, PLEKHH2, PLEKHH3, PLEKHO1, PLIN1, PNO1, POLDIP3, POM121, PPFIA1, PPIP5K1, PPM1G, PPP1R13L, PPP1R16A, PPP1R8, PPP2R5D, PRDM10, PRDM8, PRKCE, PRKCH, PRP4K, PRPH, PRRG4, PSD3, PTPN12, PTPN18, PUF60, PUM1, RAB3IL1, RAB3IP, RABEP1, RACGAP1, RAD18, RALGAPB, RANBP2, RANBP3, RANBP9, RARG, RBAK, RBL2, RBM14, RBM17, RBM7, RBSN, RCSD1, RD3, RELCH, RELT, REPS2, RESF1, RFX5, RGPD8, RHBDD1, RILP, RIMOC1, RIN1, RNASEH1, RNF11, RNF38, RPA1, RPL21, RPS6KA1, RRAD, RTN3, RUNX2, RUNX3, RUSC1, SACK1H, SARAF, SART1, SCAP, SEC62, SEPTIN9, SERBP1, SF3A1, SF3B1, SF3B2, SH3PXD2B, SHC1, SHISA2, SIN3A, SLAIN2, SLC14A1, SLC20A1, SLC25A32, SLC2A10, SLC35F1, SLC38A9, SLC4A4, SLC6A8, SLC9A8, SLITRK4, SMAD3, SMARCA5, SNTA1, SNX16, SNX30, SNX9, SOS1, SOX5, SP6, SPDEF, SPEN, SPG11, SPHK2, SPIN3, SQSTM1, SRC, SRF, SRPRA, SSRP1, STAT1, STAU2, STBD1, STK17A, STK4, STMN1, STON2, STRIP2, STX5, SUPT6H, SYVN1, TAF7, TAL1, TALDO1, TBC1D10B, TBC1D4, TBK1, TBX2, TC2N, TESK1, TEX2, TGFB1I1, THRAP3, TICAM1, TINF2, TLE3, TLK2, TMCC1, TMEM230, TMEM41B, TMEM51, TMEM94, TMPO, TNFAIP3, TNIK, TNS3, TOM1, TOM1L1, TOR4A, TP53, TP73, TPD52L2, TRAK2, TREML1, TRERF1, TREX1, TRIM28, TRMT1, TRPS1, TSC2, TSC22D4, TSPYL2, TTYH3, UBE2L6, UBL7, UBQLN2, UBR5, UBXN7, UIMC1, URB1, USP14, UVRAG, VIM, VPS53, VPS54, VWA5B2, WAC, WASF2, WDFY3, WDR24, WDR37, WDR44, WDR48, WIPF1, WIPF2, WTAP, WWP2, YTHDF1, YY1, ZBTB43, ZBTB7B, ZC3H11B, ZC3H14, ZC3HAV1L, ZFAND3, ZFP36L2, ZFP91, ZKSCAN1, ZMAT3, ZMYND8, ZNF324B, ZNF497, ZNF536, ZRANB2
Column: MSB-19-e11164-s013.xlsx-B_Bait_Prey_Interactions-Unnamed_2
Caption: by screening against the HD2 library or reported in HuRi and BioPlex databases (Dataset **EV6**)  Dataset EV6  Click here for additional data file

Genes (59): ABL1, ALYREF, AP1G2, AP2B1, CBX1, CBX3, CBX5, CLTC, CREBBP, CTBP1, DLG3, DOK1, EPS15, G3BP1, GABARAP, GABARAPL1, GABARAPL2, GGA1, GGA2, GGA3, GTF3A, IRF3, ITCH, ITSN1, KPNA2, KPNA4, KPNA5, KPNB1, MAP1LC3A, MAP1LC3B, MAP1LC3C, MBP, MDM2, NEDD4, PDCD6IP, PEX14, PTK2, PTPA, RANBP2, RBMY1A1, SFN, SNX27, SPOP, SPSB1, SUMO1, TJP1, TJP3, TSG101, UBC, USP7, WDR5, YAP1, YWHAB, YWHAE, YWHAG, YWHAH, YWHAQ, YWHAZ, ZMYND11
Column: MSB-19-e11164-s012.xlsx-Baits-gene_name
Caption: to increase the diversity of the peptide‐binding preferences (24 domains; Fig 2A, and Datasets **EV3**)  Dataset EV3  Click here for additional data file

Genes (22): ATG4C, CDC25A, CDC25C, DAXX, DHX38, DLGAP4, DLGAP5, FOXK1, GJA1, GTSE1, INTS6, JUN, OTUD5, PCBP1, PDCD6IP, PIAS2, PIP4P2, RANBP3, RNF11, TBK1, TOM1, TPD52L2
Column: MSB-19-e11164-s007.xlsx-peptides-Peptide
Caption: 3B through a FP displacement assay (Appendix Figs S3 and S4; Table 1, Dataset **EV8**)  Dataset EV8  Click here for additional data file

Paper: PMC10333884
